Source: Rummagene, which extracts columns of genes from supplementary tables. Genes are given as human symbols even where the study used another organism, and not in the table's order.

Genes (316): ABRACL, ACAP2, ACSF3, ACTR1B, ACVR1, ADAM22, ADGRD2, AIM2, AKIRIN1, AMACR, ANKRD30A, ANKRD36, ANKS1B, ANTKMT, ANXA6, AP1G1, APEX1, APOH, AQP2, ARHGAP15, ARMC1, ASCC2, ASTN2, ATAD3C, ATCAY, ATG9A, ATXN2, ATXN2L, B9D1, BABAM2, BANP, BCAM, BDH1, BEST1, BRAF, BSG, C1QTNF3, C1QTNF5, CALML6, CAND2, CCDC33, CCDC66, CCDC78, CCNL2, CD163L1, CD164L2, CD33, CD3G, CDNF, CELF3, CERKL, CFAP119, CFAP74, CFL2, CHTF18, CIAO1, CIAO2A, CLEC4M, CLN5, CLSTN1, CMBL, CNTN2, CNTROB, COCH, COL14A1, CORO1C, COX5A, CPLX3, CPNE8, CSK, CSNK1G1, CSNK2A1, CTCFL, CTSC, CUL7, CUX2, DAPK2, DEPTOR, DGCR6, DHCR7, DISP2, DLG1, DMRTA2, DNAH2, DPAGT1, DSCAML1, DSTYK, DUSP15, DYDC1, ECHDC3, EDC3, EOMES, EPHB1, EPN2, ETS2, F11R, FAM13A, FAM178B, FBN3, FBXL19, FGFRL1, FLG, FMN1, FN1, FTCD, GAB2, GABARAPL1, GADL1, GDE1, GIGYF2, GNG13, GPATCH1, GPR137, GPR162, GUCY2D, HELZ, HERC2, HERC3, HERC6, HLA-DQA1, HOXD3, HPS4, ICOSLG, IFITM2, IFITM5, IFNGR1, IFT46, IL5RA, INCENP, INTS11, IP6K3, ITGA4, ITGAE, ITGAL, ITIH4, ITPRIPL1, IVD, IZUMO4, JCAD, KCNAB3, KCNC3, KCNJ13, KCNJ9, KIF1C, KLRC2, KRT3, LAT, LETMD1, LHX6, LILRA6, LINGO4, LMAN1L, LMTK1, LRRN1, LURAP1L, MAP1LC3B, MAPK7, MECOM, MET, MIOX, MLLT3, MOCOS, MRPL20, MTMR3, MUSTN1, MXRA8, MYO15A, MYORG, NAA25, NADK, NADSYN1, NANS, NAP1L5, NCAPH, NCKAP5L, NDST4, NDUFA9, NDUFS5, NEUROD1, NLRC5, NMT1, NOBOX, NSUN4, ONECUT2, ONECUT3, OR6N2, PAPPA, PBX1, PCLAF, PCSK2, PDK2, PEX13, PGF, PHETA1, PHLDA1, PIANP, PIK3CD, PKIB, PLEKHO2, PLPP2, PLXDC2, PNPLA2, POLR2G, POLR2L, POU2AF1, POU2F3, PPCDC, PPP4R4, PRDM13, PRSS21, PRTN3, PRUNE2, PSMB6, PSMG4, PTGER2, RAB3IL1, RAI1, RBBP5, RBM48, RBPMS2, RFT1, RHBDF2, RHPN2, RNF166, RNF40, RPH3A, RPS9, RPTN, RREB1, RYK, S100Z, SACK1G, SBF1, SCAMP2, SCAMP5, SCGB1D2, SCIMP, SCN4B, SCNN1D, SEPHS2, SERINC2, SETMAR, SH2B3, SH3PXD2B, SIGLEC11, SLC45A2, SLC52A1, SLC5A10, SNRNP200, SNX1, SNX22, SNX27, SOBP, SP140L, SPNS1, SRRM2, STIMATE, STIMATE-MUSTN1, STX4, TAS2R19, TAS2R43, TASOR, TATDN2, TBC1D10B, TBC1D24, TCHH, TDRKH, TESPA1, THEM4, TLR6, TMCC2, TMEM131, TMEM192, TMEM223, TMEM278, TMEM52, TMPRSS4, TRAPPC1, TRIM14, TRIP4, TRMT13, TRNT1, TSPAN4, TSPYL1, TTN, TUBB2A, TUBB4A, TYR, TYRP1, TYW2, UBE2J1, UNC13B, UNC45A, USP10, USP45, USP6, UVSSA, VDR, VKORC1, VLDLR, VWA1, VWA3A, WDR41, WFIKKN2, WSCD1, ZCCHC14, ZDHHC2, ZFAND4, ZFP3, ZKSCAN5, ZNF232, ZNF333, ZNF609, ZNF646, ZNF853, ZRANB3
Column: pone.0102645.s022.xlsx-Supplementary_Table_9-Gene
Caption: Table S3 in **File S2**  Table S3, Replication results for 252 SNPs genotyped by single variant tests amongst up to 2,638 South Asians. Dataset: sequence data SNP was selected from. AF: allele frequency. Table S9, Coding, splice and UTR SNPs showing greatest stratification between South Asians and Europeans. AF: allele frequency, SA: South Asians, AFR; Africans, ASN: East Asians; EUR: Europeans.(XLSX)  Click here for additional data file

Paper: PMC4130493
